Paper: PMC10933799
Source: Rummagene, which extracts columns of genes from supplementary tables. Genes are given as human symbols even where the study used another organism, and not in the table's order.

Column: molecules-29-00994.nxml-Table_1-Gene_ID
Genes (12): ABCA1 ABCG8 ACOX1 ANGPTL4 CPT1A CYP1A1 FASN HMGCR NR1H2 PPARG SCD TBP
